Source: Rummagene, which extracts columns of genes from supplementary tables. Genes are given as human symbols even where the study used another organism, and not in the table's order.

Genes (175): ABCF1 AFF1 ARAP2 ARF1 ARL11 ARMC8 ARSA ATM BBOF1 BBX BCKDK BIRC3 BIRC7 BRD4 BRD7 CACNA1A CCR2 CD163 CD36 CDC42SE2 CEBPZ CFAP119 CHD2 CIB1 CIMAP1B CMIP CNPY2 CYBB DAPK3 DAPP1 DCBLD2 DDX18 DLD DNAJC16 DOCK5 DPM3 DRAM2 DUSP16 ECPAS EEF1A1 EFR3A EGLN1 EIF4G3 EML4 ENKD1 EPG5 EZR FCRL5 FOXO1 FUZ GBP1 GCH1 GEMIN7 GLS GNAI2 GNG2 GNL3L GPX3 H1-2 HERC4 HM13 HNRNPU HSP90AA1 HSP90AB1 HSPA8 IDS IER5 IL6ST JADE1 KAT8 KCNK7 KHDC4 KIF27 KRIT1 KYAT3 LONP2 MAP2K7 MAP3K3 MAP4K4 MAPK1 MAPRE3 MARK2 MCOLN1 MDM4 MED1 MGAT4A MITD1 MRPL45 MYADM MYH7B NBN NCAPH2 NFKBIE NFKBIZ NOAZFP NSMAF NUFIP2 OAZ2 PATL1 PCIF1 PDLIM2 PDPK1 PDS5A PGP PHF20 PLXNC1 PNISR PNPLA2 PPA2 PPP6R3 PRG2 PTPN2 PUDP RAB11FIP4 RAB29 RAB5C RALGPS2 RAP2B RAPGEF1 RASGRP2 RBM25 RFX5 RHOQ RNF125 RNF145 RNF167 RNF24 RSBN1 RUFY2 SEC14L1 SFPQ SIGLEC7 SIVA1 SLAMF7 SLC2A3 SLC35B2 SLFN5 SNRNP70 SOD2 SPAG9 SRSF3 TAGLN2 TBC1D10A TBKBP1 TBXAS1 TCTN1 TEP1 TGFBR1 THBD TMEM140 TMEM259 TMEM63A TMEM87B TNFAIP6 TRAF3 TREM1 TRIM23 TRIM4 TRMT2B TST TUBA4A UBA6 ULK1 USP47 VAMP2 VDAC1 WTAP XIAP XRN1 ZC3H7A ZNF277 ZNF281 ZNF324 ZNF646 ZSWIM8
Column: ar4280-S3.DOCX-0-Gene_Symbol
Caption: samples from patients treated with MTX + Et were compared to control samples (Table S**3**)  Additional file 3Table S3. Differentially expressed genes in granulocytes of JIA patients who achieved remission with methotrexate and etanercept vs. controls. Genes listed more than once indicate different probes for the same gene which showed different values in expression  Click here for file

Genes (28): ABTB1 ANGPT1 ARHGEF3 BIRC3 BTNL8 CCNG1 CLIC4 CX3CR1 CYBB DDX3Y DNAJC10 DRAM2 EIF1AY ESD GSAP H1-2 HLA-DOB IGF1R IL6ST IQCN MYCL NBN PRP4K PUDP RBMX TNFAIP3 TRAF3 ZNF644
Column: ar4280-S6.DOCX-0-Gene_Symbol
Caption: MTX only vs. MTX + Et and the MTX only vs. control samples (Table S**6**)  Additional file 6Table S6. Differentially expressed genes in granulocytes in JIA patients who achieved remission with methotrexate and etanercept vs. methotrexate alone. Genes listed more than once indicate different probes for the same gene which showed different values in expression  Click here for file

Genes (27): BIRC3 C3 CCR2 CCR6 CD22 CXCR6 EFR3A FOXO1 FUZ GM2A GZMA IER5 IL6ST KLRD1 KMO NBN NSMAF RNF167 STAT1 TARP TNFAIP6 TRAF3 TRIM4 TST UBTF XIAP ZNF277
Column: ar4280.nxml--Gene_symbol
Caption: then a final melting curve analysis with a ramp from 60°C to 95°C over **2**  Primers used for quantitative real-time PCR validationBIRC3C3CCR2CCR6CD22CXCR6EFR3AFOXO1FUZGM2AGZMAIER5IL6STKLRD1KMONBNNSMAFRNF167STAT1TARPTNFAIP6TRAF3TRGV5TRIM4TSTUBTFXIAPZNF277

Genes (21): AGO1 CDV3 CHD2 DDX42 FOXO1 HEXIM1 KHDC4 NSMAF PDPK1 PHF20 PNISR PPP1R12A RBM25 SETX SNX13 SUPT16H TMEM140 TRIM23 TTC17 UHMK1 ZC3H11A
Column: ar4280-S4.DOCX-0-Gene_Symbol
Caption: Additional file 4Table S4. Differentially expressed genes in granulocytes of JIA patients who achieved remission with methotrexate alone vs. controls. Genes listed more than once indicate different probes for the same gene which showed different values in expression  Click here for file

Paper: PMC4062846
